Paper: PMC8202011 (part 3 of 6)
Gene lists read by software from the paper's tables and supplementary files (Rummagene). Names were converted to human gene symbols, whatever the organism studied; row order is not kept.

Column: DataSheet_3.xls-Fib-gene_id
Caption: of kidney cells from the glomerulus and tubules were provided in Datasets 1 and **2**  Click here for additional data file
Genes (1739): A2M AAK1 ABCA1 ABCA8 ABCC9 ABCE1 ABHD12 ABHD2 ABI1 ABI3BP ABLIM1 ABRAXAS2 ACAA2 ACADM ACAP2 ACBD3 ACOT7 ACP1 ACTB ACTR10 ACTR1B ACTR3 ADAM10 ADAM17 ADAMTS5 ADAMTSL2 ADAMTSL3 ADD1 ADD3 ADGRA2 ADGRE2 ADGRF5 ADIRF ADSS2 AEBP1 AGTRAP AHCTF1 AHI1 AHR AIDA AIP AK4 AK6 AKAP13 AKAP9 AKR1B1 AKR1C1 AKR1C3 AKT1 ALDH1A1 ALDH2 ALDH9A1 ALDOB ALG2 ALG5 ALKBH4 ALKBH5 ANAPC11 ANAPC13 ANGPT1 ANGPTL2 ANK3 ANKH ANKIB1 ANKRD17 ANP32A ANP32B ANP32E ANXA11 ANXA2 AOX1 AP2B1 AP2M1 AP2S1 AP3B1 AP3M2 APCDD1 APMAP APOBEC3C APOC1 APOD APOE APOL1 APOO APPBP2 APRT ARF3 ARFGAP3 ARGLU1 ARHGAP24 ARHGAP5 ARHGEF12 ARHGEF28 ARID1A ARID4A ARID4B ARL3 ARL6IP5 ARLN ARPC1A ARPC1B ARPC2 ARSK ASAH1 ASAP1 ASB8 ASMTL ASNSD1 ASPH ASPN ATE1 ATF3 ATF6 ATG14 ATG3 ATOX1 ATP1B1 ATP5MC3 ATP5MG ATP5PD ATP5PO ATP6AP1 ATP6AP2 ATP6V0B ATP6V1D ATP8B1 ATP8B2 ATRAID ATXN7L3B AURKAIP1 B2M B3GAT3 B4GALT5 BABAM1 BACE1 BACE2 BAD BAG1 BAG2 BAG5 BAMBI BANF1 BASP1 BAZ1B BBC3 BBIP1 BBLN BBX BCL7A BCL7B BCLAF3 BEX2 BIRC2 BIRC3 BLOC1S2 BLTP1 BMP1 BNIP3L BPNT2 BRD2 BRD3OS BRD4 BRD7 BRIX1 BRK1 BRWD1 BUD31 C11orf96 C12orf43 C12orf57 C12orf75 C17orf58 C1D C1GALT1 C1QA C2orf76 C6orf62 C6orf89 C7 CA12 CALM3 CALU CAP1 CAPN2 CAPNS1 CAPRIN1 CAPZA1 CARS2 CASK CASP4 CASR CAV1 CBR1 CBX5 CCAR1 CCBE1 CCDC102B CCDC122 CCDC124 CCDC14 CCDC152 CCDC174 CCDC186 CCDC198 CCDC25 CCDC88A CCDC90B CCL19 CCL2 CCL21 CCL3 CCL3L1 CCL4 CCL5 CCN1 CCN2 CCND1 CCNG2 CCNY CCT6A CD14 CD151 CD163L1 CD164 CD24 CD2AP CD302 CD44 CD46 CD59 CD74 CD9 CDADC1 CDC27 CDC37L1 CDC42 CDC42EP5 CDC50A CDC5L CDH16 CDK2AP2 CDK4 CDK5RAP2 CDKN1A CEBPZOS CENPX CEP83 CEPT1 CES2 CETN2 CETN3 CFAP20 CFAP36 CFAP97 CFD CFDP1 CFHR1 CFL1 CFLAR CHD1 CHD6 CHD9 CHLSN CHMP1A CHMP1B CHMP2B CHMP5 CHORDC1 CHRAC1 CHSY1 CHURC1 CKB CKLF CKS1B CLDN10 CLEC11A CLEC2B CLIC1 CLIC4 CLIP1 CLMP CLOCK CLTA CLTB CLTC CLTRN CLU CMAS CNN3 CNOT4 CNOT7 CNPY4 CNRIP1 CNTN1 CNTRL COA3 COA4 COA8 COIL COL10A1 COL14A1 COL16A1 COL1A1 COL27A1 COL4A1 COL4A2 COL4A4 COL5A2 COL6A1 COL8A1 COMMD8 COPS6 COPZ1 CORO1C COX11 COX19 COX20 COX4I1 COX5B COX7A1 COX8A CP CPE CPED1 CPM CPQ CREB1 CREB3L2 CREBRF CRELD2 CREM CRIP2 CRISPLD2 CRTAP CRYL1 CRYZL1 CSNK2A1 CSNK2A3 CSRNP2 CSRP1 CSRP2 CST3 CTDSPL2 CTHRC1 CTNNA1 CTNNAL1 CTR9 CTSB CTSH CTSL CTSO CTTN CUBN CUL5 CUTA CWC15 CWC22 CWF19L2 CXCL1 CXCL12 CXCL2 CXCL3 CXCL8 CYB5B CYB5R3 CYC1 CYCS CYP1B1 CYSTM1 CZIB DACH1 DAP DAP3 DARS1 DBI DCBLD1 DCDC2 DCPS DCTPP1 DDAH2 DDI2 DDIT3 DDX10 DDX18 DDX21 DDX24 DDX3X DDX3Y DDX5 DDX60 DEFB1 DEGS1 DENR DERL2 DESI2 DHPS DHRS3 DHRS4 DHX16 DHX32 DIO2 DKK3 DLG1 DMAC2L DMTF1 DNAJB14 DNAJB4 DNAJC1 DNAJC2 DNM1L DNMT1 DNPH1 DPH3 DPY30 DR1 DRG1 DTD1 DTNBP1 DUSP23 DYNC1I2 DYNC1LI2 DYNLRB1 ECE1 ECM2 ECRG4 EDEM3 EDF1 EEA1 EEF1A1 EEF1D EEF1E1 EFCAB14 EFEMP1 EFHD1 EFNA1 EGR1 EGR2 EGR3 EHBP1 EHHADH EIF1AX EIF1AY EIF1B EIF2AK1 EIF3A EIF3D EIF3E EIF3F EIF3I EIF3J EIF3K EIF4A2 EIF4G2 ELF1 ELK3 ELOB ELOC EMC10 EMC7 EMCN EMD EMID1 EMILIN1 EMP1 EMP3 ENAH ENDOD1 ENDOG ENG ENO1 ENPEP EPB41L2 EPCAM EPHX1 EPN2 EPS8 EPSTI1 ERH ERLEC1 ERRFI1 ETF1 ETFA ETS2 ETV1 ETV5 EVI5 EXOC1 EXTL2 EZR FADS2 FAHD1 FAHD2A FAM120A FAM120AOS FAM133B FAM13A FAM217B FAM32A FAM50A FAM89A FAP FBL FBLN1 FBLN5 FBN1 FBXO25 FBXW11 FBXW2 FCGRT FCHO2 FDPS FER FGF7 FGFR1 FGFR1OP2 FHL1 FHL2 FHL3 FIBP FILIP1L FKBP14 FKBP5 FKBP8 FLRT2 FMC1 FMNL2 FMR1 FN1 FNBP1 FNBP4 FNDC3B FOLR1 FOXP1 FRA10AC1 FRZB FTH1 FUBP1 FUCA2 FXR1 FXYD4 FYN FYRD1 G0S2 GADD45A GADD45B GADD45G GALM GALNT11 GALNT2 GAMT GAPDH GATAD1 GATM GDF15 GDI2 GEM GFRA1 GFUS GGCT GGPS1 GHITM GHR GID8 GJA4 GLO1 GLRX GLT8D1 GLT8D2 GNA14 GNAS GNB1 GNB2 GNG5 GNL1 GNS GOLGA4 GOLGA7 GOLGB1 GOLIM4 GORASP2 GOSR1 GPATCH11 GPC3 GPI GPM6B GPNMB GPR107 GPR65 GPX3 GRINA GRPEL1 GSPT2 GSTA1 GSTM3 GTF2A2 GTF2F1 GTF2F2 GTF2H5 GTF3A GTF3C6 GTPBP4 GUCY1B1 GUSB GYG1 GYPC H1-10 H4C3 HBEGF HCLS1 HDAC1 HDIP1 HEBP2 HEG1 HERC2 HES1 HEXA HGSNAT HHIP HIF1A HIGD2A HIVEP1 HLA-A HLA-B HLA-C HLA-DMA HLA-DPA1 HLA-DPB1 HLA-DQA1 HLA-DQB1 HLA-DRA HLA-DRB1 HLA-DRB5 HM13 HMGB2 HMGCL HMGN2 HMGN3 HMOX2 HNMT HNRNPH1 HNRNPH3 HNRNPR HNRNPU HOPX HOXA10 HOXA11 HOXA7 HSBP1 HSD11B2 HSD17B4 HSPA1B HSPA5 HSPA6 HSPA9 HSPB6 HSPE1 HSPH1 HTATSF1 HTRA1 HVCN1 IARS2 ICAM1 ID3 IER2 IFI27 IFI44L IFI6 IFIT2 IFIT3 IFITM1 IFT20 IFT25 IFT27 IFT43 IFT54 IFT57 IFT74 IFT88 IGFBP2 IKBIP IL13RA1 IL33 IL6 ILF2 ILF3 IMMT IMP3 IMPACT IMPDH2 ING4 ING5 INHBA INTS11 INTS6 IPO9 IQCK IRAK3 IRF1 ISCA1 IST1 ITGA8 ITGAV ITGBL1 ITIH5 ITM2B ITM2C ITSN1 ITSN2 IVNS1ABP JAG1 JAK1 JCAD JMJD6 JOSD2 JPT1 JUND KBTBD3 KCNE4 KCNJ1 KCNJ8 KDELR1 KDM1A KDM4B KDM5B KGD4 KIAA1143 KIAA1586 KIF13B KIF1C KIF5B KIFAP3 KLF6 KLF9 KMT2E KMT5B KNG1 KNOP1 KPNA4 KPNB1 KRIT1 KRR1 KRT8 KTN1 L3HYPDH LACTB2 LAGE3 LAMA2 LAMB2 LAMP1 LAMTOR1 LAMTOR4 LAP3 LAPTM4A LAPTM4B LARS1 LATS2 LBH LDHA LDHB LEO1 LEPROT LIMS1 LIX1L LMNA LMO7 LMOD1 LOXL1 LPIN2 LPP LRIF1 LRP1 LRRC32 LRRFIP1 LSM14A LSM5 LSM6 LTA4H LTBP2 LTBP4 LTN1 LUC7L3 LXN LYAR LYRM2 LZIC MAD2L1BP MAGEF1 MAL MAN1A2 MANBAL MAP1A MAP1B MAP1LC3B MAP3K13 MAP3K5 MAP3K7 MAP7D3 MAP9 MAPK1 MAPK1IP1L MARVELD1 MATN2 MAX MBD4 MBD6 MBIP MBNL1 MCFD2 MCMBP MCUR1 MDH1 MDH2 ME2 MEIS1 MESD MEST METTL26 MFAP4 MFF MFSD1 MFSD12 MGLL MGMT MGST1 MIA2 MIB1 MICAL2 MICU1 MICU2 MICU3 MID1 MIDN MIF MIMS2 MINDY2 MIS18BP1 MLEC MLH1 MLXIP MMP14 MMP2 MOB1A MOCS2 MORN2 MOXD1 MPC1 MPC2 MPHOSPH6 MRFAP1 MRPL1 MRPL15 MRPL20 MRPL23 MRPL32 MRPL34 MRPL40 MRPL42 MRPL43 MRPL49 MRPL55 MRPL57 MRPS10 MRPS14 MRPS15 MRPS16 MRPS18C MRPS23 MRPS26 MRPS28 MRPS33 MRPS35 MRPS6 MS4A7 MSH3 MSI2 MSL3 MSMO1 MT-ND3 MT-ND6 MT1E MT1F MT1G MT1H MT1M MT1X MT2A MTLN MTUS1 MX1 MX2 MXI1 MYADM MYC MYH10 MYH11 MYL12A MYL6 MYL6B MYLK MYO1B MZT2A N4BP2L2 NAA10 NAA20 NAGK NAMPT NANS NAP1L4 NASP NAT14 NBL1 NBN NBPF15 NCK1 NCK2 NCKAP1 NCOR1 NDRG1 NDUFA8 NDUFB2 NDUFB3 NDUFB4 NDUFB9 NDUFV2 NECTIN2 NECTIN3 NEDD8 NEGR1 NEMF NEO1 NES NEXN NFAT5 NFE2L2 NFIX NFRKB NFU1 NHERF2 NHS NIBAN2 NID2 NIF3L1 NIFK NIP7 NIPSNAP1 NIT2 NKAPD1 NLGN4Y NMB NME4 NME7 NMI NNMT NNT NOAZFP NOC3L NONO NOTCH3 NPY1R NR3C1 NRBP1 NREP NRP1 NRP2 NRXN2 NSA2 NSUN6 NT5E NUB1 NUCB1 NUCB2 NUDCD3 NUDT16L1 NUDT19 NUDT21 NUDT4 NUDT9 NUTF2 NXT1 OAF ODF2L OGA OGFOD1 OGFRL1 OLA1 OMD ORMDL1 OS9 OSTF1 OXA1L OXR1 P3H4 P4HA1 PA2G4 PABPC1 PABPC4 PAIP1 PAK1 PALB2 PAM PAPSS1 PARD3 PARK7 PARL PARP1 PARP9 PATJ PAXBP1 PBDC1 PBX1 PCDH18 PCED1A PCF11 PCGF5 PCNX4 PCSK1N PCYOX1 PDCD10 PDCD5 PDGFRA PDGFRB PDHA1 PDIA3 PDIA4 PDLIM3 PDLIM5 PDRG1 PDS5A PDS5B PDXDC1 PDZD11 PDZK1IP1 PEAK1 PET100 PET117 PEX39 PFDN6 PFN1 PGD PGGT1B PGK1 PGLS PGR PHAX PHB1 PHF1 PHLDA1 PHLDA2 PHLDA3 PHLDB1 PHLDB2 PHPT1 PID1 PIH1D1 PIK3C3 PIK3R1 PIM3 PIN1 PIP4P1 PIP4P2 PIP5K1C PITPNB PKIG PKM PLAAT4 PLAT PLCXD3 PLEKHH2 PLIN3 PLK3 PLP2 PLPP1 PLPP3 PLS3 PMEPA1 PMF1 PMPCA PMVK PNKD PNN PNO1 PNPT1 PNRC1 PODN POGZ POLE3 POLE4 POLK POLR1D POLR2B POLR2E POLR2I POLR3H PON2 POR POSTN POU3F3 PPA1 PPCS PPIC PPIG PPIL4 PPP1CB PPP1CC PPP1R14B PPP1R15A PPP1R2 PPP2R5E PPP4C PPP4R3B PPP6R2 PRAF2 PRDX2 PRDX4 PRELID1 PREPL PRKAR1A PRKDC PROS1 PRP4K PRPF40A PRPF6 PRPS1 PRR13 PRRX1 PRXL2A PSAP PSENEN PSMA2 PSMB3 PSMC1 PSMC5 PSMC6 PSMD1 PSMD13 PSMD2 PSMD7 PSMF1 PSMG2 PSMG4 PTBP3 PTEN PTGDS PTGER4 PTGIR PTGR1 PTH1R PTN PTP4A2 PTPN1 PTPN14 PTPN2 PTPRA PTPRC PUM3 PWP1 PWWP2A QKI QPCT QPRT QTRT2 RAB11A RAB1B RAB2A RAB32 RAB34 RAB3GAP2 RAB5C RABAC1 RABIF RAD1 RAD21 RALBP1 RAMP1 RAN RANBP1 RAPGEF5 RARRES1 RARRES2 RARS1 RBFA RBL2 RBM12 RBM19 RBM22 RBM26 RBM3 RBM39 RBMS1 RBMS3 RBMX RBMXL1 RBPJ RBX1 RC3H1 RCAN1 RCC1L RCHY1 RDX REEP3 REG1A REL RER1 RESF1 REV3L RFTN1 RGS1 RGS16 RGS2 RGS3 RGS4 RHEB RHOA RHOB RHOC RHOD RIF1 RILPL1 RIT1 RNASE1 RNASEK RNASET2 RND3 RNF13 RNF135 RNF139 RNF167 RNF19A RNF34 RNF5 RNH1 RNLS RNMT RNPC3 ROBO1 ROCK2 RP9 RPA3 RPAP3 RPF1 RPL10 RPL11 RPL13 RPL14 RPL34 RPL36A RPL37 RPL38 RPL41 RPL7L1 RPLP0 RPLP1 RPN1 RPN2 RPP30 RPS10 RPS13 RPS16 RPS21 RPS5 RPS7 RPS9 RRBP1 RRP15 RRP36 RSF1 RSRC1 RSRC2 RSRP1 RSU1 RTF1 RTF2 RTL8C RWDD1 S100A11 S100A4 S100A6 S1PR3 SAE1 SAFB2 SAMD11 SAMD9 SAMD9L SAMHD1 SAR1A SAT2 SAV1 SBNO1 SCAF8 SCAMP3 SCAND1 SCNM1 SCNN1A SCP2 SDAD1 SDC2 SDF2 SDHAF3 SDR39U1 SEC11A SEC11C SEC31A SEC63 SECISBP2L SELENBP1 SELENOH SELENOK SELENOM SELENOP SEM1 SEMA3C SENP7 SERINC1 SERPINA1 SERPINE1 SERPINE2 SESN3 SETD7 SF3B1 SF3B2 SF3B4 SF3B5 SF3B6 SFPQ SFRP1 SFT2D1 SGCB SGCE SGK1 SH3BP5 SH3KBP1 SH3YL1 SHC1 SIAE SIPA1L1 SIRT6 SKIL SKP1 SLBP SLC10A3 SLC12A1 SLC12A6 SLC13A1 SLC14A1 SLC16A9 SLC20A1 SLC25A1 SLC25A37 SLC25A39 SLC2A3 SLC30A9 SLC31A2 SLC35E1 SLC35F5 SLC38A2 SLC39A1 SLC39A7 SLC66A3 SLCO3A1 SLF2 SLFN11 SLFN5 SLIRP SLIT3 SLTM SMAD1 SMAD5 SMARCA2 SMARCC1 SMC1A SMC5 SMCHD1 SMIM10L1 SMIM15 SMIM24 SMIM3 SMIM7 SMNDC1 SMOC2 SMS SNAI2 SNAP23 SNAPC2 SNRPA1 SNRPC SNRPD1 SNRPD3 SNRPG SNW1 SNX10 SNX6 SNX9 SOCS1 SOCS3 SOD2 SOD3 SON SORBS2 SOX4 SP100 SPAG9 SPARC SPARCL1 SPART SPAST SPATC1L SPATS2 SPATS2L SPCS1 SPDL1 SPEF2 SPG7 SPIN1 SPINT2 SPOCK1 SPON2 SPP1 SPRED1 SPRYD3 SPTAN1 SPTBN1 SPTLC2 SPTSSA SRI SRPK1 SRRM1 SRRM2 SRSF1 SRSF2 SRSF3 SRSF7 SRSF9 SS18 SSTR2 SSU72 ST13 ST3GAL4 STAT1 STAT3 STAU1 STEAP4 STIM1 STK17A STK38L STMN3 STMP1 STON1 STRAP STRN3 STUB1 STX10 STX7 SUCLG2 SUCO SUGT1 SULF1 SUPT5H SUPT6H SURF1 SURF2 SUZ12 SVIL SVIP SWAP70 SWI5 SYNCRIP SYNE1 SYNJ2 SYNJ2BP SYTL2 SYTL4 TAC1 TAF11 TAF12 TAF2 TAF3 TAF9 TAGLN2 TAOK3 TBC1D5 TBXA2R TCEAL8 TCERG1 TCF21 TCF25 TCF4 TCTA TENT5A TFPI TGFB1 TGFB1I1 TGFBI TGIF1 TGIF2 THAP5 THBS2 THOC7 THRAP3 THUMPD3 THY1 TIMM10 TIMM21 TIMM44 TIMM8B TIMP1 TIMP2 TIMP3 TINAG TLE3 TLE4 TLE5 TLK1 TLK2 TM2D3 TM4SF1 TM7SF3 TM9SF2 TM9SF3 TMBIM4 TMED1 TMED10 TMED2 TMED3 TMED5 TMEM131 TMEM14A TMEM14B TMEM167A TMEM176A TMEM179B TMEM18 TMEM184C TMEM192 TMEM204 TMEM205 TMEM213 TMEM223 TMEM230 TMEM256 TMEM263 TMEM47 TMEM9 TMF1 TMOD3 TMSB10 TMUB1 TMX2 TNC TNFAIP2 TNFAIP6 TNFRSF11B TNFRSF12A TNFSF10 TNFSF12 TNIP2 TNRC6A TNS3 TOMM20 TOP1 TOPORS TP53I3 TPBG TPGS2 TPI1 TPP2 TRA2A TRA2B TRAM1 TRAM2 TRAPPC2L TRIB2 TRIL TRIM2 TRIM24 TRIM28 TRIM33 TRIM4 TRIM8 TRIP10 TRMT10C TRMT11 TRMT112 TRMT61B TRPM7 TRPT1 TRRAP TSC22D1 TSC22D3 TSG101 TSPAN2 TSPAN3 TSPAN4 TSPAN5 TSPYL2 TSR2 TSTD1 TTC14 TUBA1A TUBA1B TUBB TUBB4B TUBB6 TUBG1 TUG1 TULP4 TUSC3 TUT7 TXN TXNDC15 TXNDC9 TXNIP TXNL1 TYMP TYROBP U2AF2 U2SURP UBA2 UBA3 UBC UBE2A UBE2E2 UBE2G2 UBE2H UBE2I UBE2J1 UBE2K UBE2L3 UBE2N UBE2Q2 UBE2V2 UBL3 UBL5 UBLCP1 UBQLN2 UBXN1 UBXN2A UCHL1 UCHL5 UEVLD UFC1 UFL1 UGDH UGT8 UMAD1 UMOD UMPS UQCC3 UQCRH URI1 URM1 UROS USP22 USP3 USP47 USP9X UXT VAMP2 VAMP5 VAT1 VCAM1 VCAN VCL VDAC1 VDAC2 VDAC3 VEZF1 VGLL4 VIM VKORC1L1 VMA22 VPS26A VPS29 VPS4B VTA1 WASF2 WASHC3 WASL WDFY1 WDR1 WDR26 WDR45 WDR45B WDR70 WDR83OS WFDC2 WHAMM WNK1 WNT5A WTAP XIAP XPO6 XRCC4 XRCC5 YARS1 YBX3 YIF1A YLPM1 YPEL3 YTHDC2 YTHDF2 YWHAB YWHAG YWHAH YWHAZ ZBED5 ZBTB2 ZBTB20 ZBTB38 ZC3H13 ZC3H6 ZC3H7A ZC3H7B ZCCHC24 ZCRB1 ZEB1 ZFAND5 ZFC3H1 ZFHX3 ZFP36L1 ZFR ZFTRAF1 ZHX1 ZMYM2 ZNF207 ZNF302 ZNF32 ZNF322 ZNF326 ZNF331 ZNF33A ZNF33B ZNF532 ZNF567 ZNF581 ZNF638 ZNF791 ZNF800 ZNFX1 ZYX

Column: DataSheet_5.xlsx-Glomerulus-Gene
Caption: of DEGs from various kidney cells in two groups of IMN was shown in **Dataset 5**  Click here for additional data file
Genes (34): ATF3 ATF4 ATP1A1 ATP1B1 BMP4 CAV1 CCL2 CCN2 CXCL2 DDIT3 DUSP1 FOS GADD45B HLA-B HLA-DRB5 HSP90AA1 HSP90AB1 HSPA1A HSPA1B ICAM1 IFI6 IL6 IRF1 ITM2C JUN JUNB KLF4 MT-CO1 NFKBIA TNFAIP3 UBB UBC UMOD ZFP36

Column: DataSheet_5.xlsx-Tubule_cells-Gene
Caption: of DEGs from various kidney cells in two groups of IMN was shown in **Dataset 5**  Click here for additional data file
Genes (43): ATP5MC2 BIRC3 CADM1 CAT CCL2 CLCNKB COX5B CXCL2 CXCL3 CYFIP2 EEF2 FGF9 FOS GPC3 HLA-B HLA-C HSP90AA1 HSPA1A HSPA1B HSPA5 IFI6 IRF1 JUN KCNJ1 KNG1 MT-ATP6 MT-CO3 MT-CYB MT-ND3 MYC NFKBIA PLAU POU3F3 RPS3 SCNN1G SLC4A1 SOCS3 TMSB4X TNFAIP3 UBB UBC UQCRQ ZFP36L1

Column: DataSheet_5.xlsx-Immune_cells-Gene
Caption: of DEGs from various kidney cells in two groups of IMN was shown in **Dataset 5**  Click here for additional data file
Genes (18): A2M AXL CTSD CXCR4 ELF3 HLA-DPA1 HLA-DPB1 HLA-DRB1 HLA-DRB5 HSPA1B KNG1 LY86 NR4A3 PABPC1 PLIN2 RPS3 STMN1 ZFP36L2

Column: DataSheet_4.xls-Mac-gene_id
Caption: . Detailed information on the expression of the genes discussed above was provided in **Dataset 4**  Click here for additional data file
Genes (427): A2M ACP5 ACSL1 ACTB ACTR3 ADAM9 ADAMDEC1 ADGRE2 ADGRE5 ADM AIF1 AIG1 AKAP12 AKR1B1 ALDH1A1 ALOX5 ANXA1 ANXA2 AP2A2 APOBEC3C APOC1 APOE AQP1 AQP2 ARAP2 ARHGAP18 ARHGAP26 ARHGDIB ARLN ARPC1B ARRDC3 ASPH ATF3 ATF5 ATP1B1 AXL BCL2A1 BEST1 BHLHE41 BOLA3 BRK1 BTG2 C1QB C1QC C3 C5AR1 CALHM6 CAPG CAPZA1 CAPZB CCDC152 CCL2 CCL4L2 CCN1 CCNI CCNY CCR1 CD14 CD163 CD163L1 CD209 CD300E CD44 CD48 CD52 CD55 CD68 CD83 CD9 CD93 CEBPA CEBPB CFD CH25H CHCHD6 CKS2 CLDN4 CLEC7A CLIC1 CLTC CMTM6 CNOT6L COLEC12 COTL1 CPPED1 CR1 CRBN CREG1 CRYAB CTSB CTSC CTSD CTSL CUL5 CXCL12 CXCL14 CXCL2 CXCL3 CXCL8 CXCR4 CYB5A CYBB CYRIB DDX24 DICER1 DMXL2 DNAJB1 DNAJB4 DSE DUSP2 DUSP5 DUT DYNLL1 EFHD2 EHBP1L1 EIF3F EIF5 ELF3 EMB EMC7 ENPP2 ETS2 EZR F13A1 FABP5 FADS1 FADS2 FAM20A FBXL5 FCER1A FCER1G FCGR1A FCGR2A FCGR3A FCN1 FGB FGR FKBP1A FKBP5 FNBP1L FPR1 FXYD4 FXYD5 G0S2 GADD45A GADD45B GAPT GASK1B GATM GBP1 GBP2 GCA GLUL GNB2 GOLGA4 GPNMB GPR84 GPRIN3 GPX3 GRB2 GRINA GUSB GYPC H1-0 H1-10 H1-2 H1-3 H1-4 H2AC6 H4C3 HCK HERPUD1 HES4 HEXA HIF1A HLA-A HLA-DMB HLA-DPA1 HLA-DPB1 HLA-DQA2 HLA-DQB1 HLA-DRB1 HLA-DRB5 HMOX1 HRH1 HRH2 HSPA1A HSPA1B HSPA5 HSPA6 HSPB1 ICAM1 ID2 IFI27 IFI30 IFI44L IFIT3 IFITM2 IFITM3 IFNAR1 IGFBP7 IL10RA IL1B IL1RN IQGAP1 IRS2 ITM2B KIAA1143 KLF10 KLF2 KLF4 KNG1 KRT8 LAIR1 LAP3 LAPTM4A LBR LCORL LCP1 LDHA LGALS1 LGALS3 LGMN LILRA5 LILRB1 LILRB2 LILRB3 LILRB5 LIPA LRIF1 LRRC25 LSM2 LSP1 LST1 LTC4S LY86 LYN LYVE1 LYZ MAL MAP1LC3B MARCKS MBP MGLL MMP9 MNDA MPC2 MPHOSPH6 MRC1 MSN MT-CO3 MT-CYB MT-ND1 MT-ND2 MT-ND3 MT1E MT1F MT1G MT1H MT1M MT1X MT2A MTSS1 MXD1 MYL12A MYOF NAAA NAMPT NAT8 NCF2 NECTIN2 NENF NFIC NFKBIZ NLN NR4A3 NRP1 NUCKS1 NUPR1 OAZ1 OLFML2B PABPC1 PARP9 PCBD1 PCNA PDIA4 PEBP1 PET100 PFN1 PIM1 PLAAT4 PLAUR PLEK PLSCR1 PLTP PMP22 POLR1F PPDPF PPP1CA PPP1R15A PRELID1 PRMT9 PSIP1 PSMA2 PSME2 PTGR1 PTPN1 PTPN2 PTPRC QKI QPRT RAB10 RAB31 RAB5C RAP1A RAP1B RASSF4 RBM25 RBM3 RBM39 RBMS1 RBPJ RGL1 RGS1 RGS10 RNASE1 RNF145 RNF149 RPL11 RPL13 RPL18 RPL3 RPL32 RPL34 RPL35A RPL37 RPL41 RPS16 RPS23 RPS27L RPS3 RPS4X RTF1 S100A4 S100A8 S100A9 SAMSN1 SCIMP SDS SELENOT SERPINA1 SERPINB1 SERPINB9 SET SH3BGRL3 SIGLEC10 SLA SLC11A1 SLC12A1 SLC2A6 SLC30A1 SLC39A10 SLC40A1 SLC8A1 SOD2 SORL1 SOX4 SPCS3 SPP1 SPRED1 SRGN ST6GAL1 STAB1 STING1 STMN1 STXBP2 SVIP SYNGR2 TACSTD2 TAGLN2 TAOK1 TBL1X TCF7L2 TGFBI THBD TIMP1 TIPARP TMEM165 TMEM176A TMEM176B TNF TNFAIP3 TNFRSF1B TNFSF10 TOB2 TPM3 TPM4 TRA2B TRAM1 TREM2 TRIR TSPAN14 TTC3 TUBA1A TUBGCP2 TYMP UCP2 UMOD UQCC5 UVRAG VASP VCAN VMP1 VSIR WARS1 WAS WASL WDFY4 WDR1 WFDC2 XAF1 XBP1 ZEB2 ZFP36L1 ZFP36L2 ZNF331 ZRSR2

Column: DataSheet_4.xls-DC-gene_id
Caption: . Detailed information on the expression of the genes discussed above was provided in **Dataset 4**  Click here for additional data file
Genes (714): A2M AASDHPPT ABCA1 ABCE1 ABCF1 ACAP2 ACSL3 ACTB ACTG1 ACTR3 ADA2 ADISSP AIG1 AKAP12 AKAP13 AKAP9 ALCAM ALDH2 ANKIB1 ANKRD12 ANKRD37 ANXA1 APIP APLP2 AREG ARF4 ARF6 ARGLU1 ARHGAP18 ARHGAP25 ARL4A ARL4C ARL6IP5 ARPC1B ARPC4 ARRB2 ARRDC3 ASAH1 ASCC3 ATF5 ATF6 ATP1A1 ATP1B3 ATP5F1D ATP5MC2 ATP5PD AVPI1 BATF3 BAX BCL2A1 BLVRB BNIP3L BORCS7 BST2 BTG2 C19orf53 C1QA C1QC C5AR1 C8orf33 CA2 CACUL1 CALM1 CAST CAT CBX3 CBX5 CBX6 CCAR1 CCDC107 CCDC112 CCDC50 CCDC91 CCL3 CCL3L1 CCL4 CCL4L2 CCND2 CCNH CCNL1 CCR7 CD1C CD1E CD47 CD52 CD69 CD74 CD84 CDC40 CDK11B CDKN1B CEBPB CEP57 CEP63 CFD CFL1 CFLAR CGAS CH25H CHD2 CHML CHMP2B CHRAC1 CIB1 CIITA CITED2 CKLF CLDN4 CLEC10A CLEC12A CLEC7A CLIC2 CLINT1 CLN8 CLTA CMAS CNN2 COPS3 COTL1 COX7A2 COX7A2L COXFA4 COXFA4L3 CPPED1 CREBRF CREM CRYAB CSF1R CSF2RA CSRNP1 CST7 CSTB CTSS CUBN CUL5 CWF19L2 CXCL1 CXCL3 CXCL8 CXCR4 CYB5R4 CYCS CYP20A1 CYTIP DAB2 DAD1 DBF4 DBI DCXR DDIT3 DDIT4 DDX24 DDX27 DDX3X DDX46 DDX52 DEFB1 DICER1 DIPK2A DNAJA4 DNAJB14 DNAJB4 DNAJB6 DNAJC10 DNAJC15 DPYD DSC2 DUSP1 DUSP10 DUSP11 DUSP2 DUSP3 DYNC1I2 EAPP EFCAB14 EGR1 EIF2AK2 EIF2S3 EIF3A EIF3J EIF4G2 ELL2 EMP3 ENO1 ENPP2 ENSA ENTPD1 EPB41 EPB41L3 ESF1 ETHE1 EVL EZR FAM120AOS FAM133B FAM177A1 FAU FBXW2 FCER1A FCER1G FCGR1A FCGR2B FCHSD2 FCN1 FEZ2 FGB FGG FILIP1L FKBP1A FLII FLT3 FPR1 FXR1 FXYD4 FXYD5 GAPT GBP2 GCA GEM GGTA1 GHRL GK GLA GLYR1 GNA13 GNAS GNG5 GNPTAB GPAT3 GPATCH2L GPR132 GPX1 GPX3 GRPEL1 GSN H1-3 H2AC6 HACD4 HBEGF HCAR2 HCLS1 HCST HDGF HDLBP HECTD1 HERPUD1 HES1 HES4 HHEX HIF1A HLA-C HLA-DMB HLA-DOA HLA-DPA1 HLA-DPB1 HLA-DQA1 HLA-DQA2 HLA-DQB2 HLA-DRA HLA-DRB5 HMGN2 HNRNPC HNRNPH1 HNRNPH3 HNRNPUL1 HPRT1 HPS1 HSCB HSD17B11 HSPA1B HSPA8 HSPA9 ICAM1 ID2 IDI1 IER2 IFI44L IFIH1 IFIT2 IFITM2 IFITM3 IFRD1 IL16 IL1B IL1R2 IL1RN IL4I1 ILF3 ILK IMP3 IPO7 IQGAP2 IRAG2 IRF2 IRF7 IRS2 ITGA4 ITGB2 ITM2B ITSN2 JAK1 JAML JMY JTB JUN KBTBD8 KCTD12 KCTD20 KIFAP3 KLF10 KNG1 KPNA1 KRT10 LAMP3 LAMTOR1 LAP3 LDHA LGALS1 LGALS8 LGALS9 LGMN LILRA5 LILRB1 LILRB2 LIMD2 LIPA LITAF LMNA LMNB1 LMO2 LPAR6 LPP LRRK2 LSG1 LSM10 LSM3 LSM4 LTC4S LUC7L3 LY6E LYST LYZ MAF MAFB MAL MAN1A1 MAP1LC3B MAPKAPK3 MAX MBP MCOLN1 MEA1 MED13 METAP2 METTL9 MGST2 MICOS10 MIER1 MIMS1 MIS18BP1 MKNK2 MPG MPLKIP MRPL13 MRPS31 MS4A7 MSL3 MSR1 MT-CYB MT-ND1 MT-ND2 MT-ND3 MT1E MT1F MT1G MT1H MT1X MT2A MTHFD2 MTR MYADM MYD88 MYDGF MYL12A NAA38 NABP1 NACA NAGK NASP NBR1 NCBP2AS2 NCF2 NCKAP1L NCOR1 NDUFA13 NDUFA2 NDUFA3 NDUFA8 NDUFB11 NDUFB5 NDUFB9 NDUFC2 NDUFS4 NDUFS5 NFE2L2 NFKB1 NFKBIA NFKBIE NFKBIZ NINJ1 NMT1 NOL8 NOSIP NPAT NR4A1 NSD1 NSMCE3 NUB1 NUCB1 NUCB2 NXF1 ORAI1 ORMDL1 OSER1 OTUB1 OTUD1 P4HA1 PABPC1 PABPC4 PAK1 PARK7 PARM1 PAXBP1 PCBD1 PCM1 PCMTD1 PDAP1 PDCD4 PEA15 PET100 PGGT1B PHACTR1 PHB2 PHF14 PHF20 PHLDA1 PHPT1 PICALM PIK3C3 PILRA PIN4 PKIB PKM PLA1A PLAU PLD3 PLEK PLGRKT PLIN2 PLP2 PLSCR1 PNN PNPLA8 POLK POLR1F POLR2K POR PPA1 PPIA PPIB PPIF PPP1CB PPP1R15A PPP1R15B PRDM1 PRDX1 PRDX5 PRKAR1A PRKRIP1 PRMT2 PRNP PRP4K PRPF38B PRPF40A PRRC2C PSAP PSENEN PSIP1 PSMA1 PSMA2 PSMA5 PSMB3 PSMB6 PSMC6 PSMD12 PSME2 PTGER4 PTGES3 PTGS2 PTPN1 PTPN22 PTPRC RAB20 RAB29 RAB2A RAB32 RAC2 RAD21 RANBP1 RANBP2 RASGEF1B RASSF2 RBM17 RBM25 RBM39 RBPJ RC3H1 REG1A RFC1 RGS19 RHOG RHOQ RILPL2 RIPK2 RMDN1 RNASE6 RNF13 RNF168 RNF44 RNF7 ROCK2 RPL12 RPL14 RPL22 RPL22L1 RPL23A RPL35A RPL36AL RPL41 RPP38 RPS10 RPS12 RPS15A RPS16 RPS23 RPS24 RSRC2 RUNX3 RYBP S100A4 S100B SAFB2 SAMSN1 SAP18 SAT1 SAV1 SCAND1 SEC13 SELENOK SELENOP SERBP1 SERPINB1 SERPINB9 SERPING1 SF3B1 SF3B5 SF3B6 SFSWAP SGK1 SHOC2 SHTN1 SIRAL2 SKIL SLAMF7 SLC12A1 SLC25A11 SLC25A3 SLC2A3 SLC30A1 SMARCA2 SMCHD1 SMIM26 SMIM7 SNRNP27 SNRPB2 SNRPN SNX10 SNX29 SOD1 SOD2 SOX4 SP110 SP140L SPAG9 SPCS1 SPCS3 SPINT2 SPN SPP1 SQLE SRP14 SRPRA SRRM2 SRSF5 SSR1 ST13 STING1 STIP1 STK17A STK4 STOM STXBP2 SUPT4H1 SYAP1 SYNGR2 TAGLN2 TANK TAOK1 TAX1BP3 TBCA TBL1X TCEA1 TCEAL4 TES TGFB1 THBD THBS1 THEMIS2 TIA1 TIPARP TKT TLR10 TM9SF2 TMA16 TMED9 TMEM156 TMEM160 TMEM167A TMEM176B TMEM59 TMSB4X TMT1A TMX1 TNF TNFAIP2 TNFAIP8 TNFSF10 TNRC6A TOMM7 TOP1 TRA2B TRAF1 TRIM38 TRIP4 TRIR TSC22D1 TUBA1A TUBA1B TUBA1C TUT7 TXN2 TXNIP TXNL1 TYMP TYROBP UBAP1 UBE2D1 UBE2J1 UBE2L6 UBE2Q1 UBLCP1 UCP2 UGT2B7 UMOD UPF2 UQCRH USP3 USP36 UTRN VASP VAV3 VCAM1 VDAC1 VIM VPS13A VPS35 VSIG4 WAPL WASHC4 WBP11 WDR82 WIPF1 XAF1 XIAP XRCC1 XRN1 YBX1 YBX3 YIPF1 YTHDC1 YWHAB YWHAZ ZBTB1 ZBTB21 ZFAND5 ZFP36L1 ZFP36L2 ZMAT2 ZNF184 ZNF317 ZNF331 ZNF706 ZNG1A ZNHIT1
